Paper: PMC7674485
Source: Rummagene, which extracts columns of genes from supplementary tables. Genes are given as human symbols even where the study used another organism, and not in the table's order.

Column: 41598_2020_Article_77036.nxml--Unnamed_0
Genes (8): CD2 CD27 CD3D CD7 CD8A CD96 CTLA4 PDCD1
